Source: Rummagene, which extracts columns of genes from supplementary tables. Genes are given as human symbols even where the study used another organism, and not in the table's order.

Genes (891): ABCA13, ABCC2, ABCD2, ABRAXAS1, ABTB3, ACO2, ACOT4, ACP5, ACY3, ADAM22, ADAM23, ADAM29, ADARB1, ADARB2, ADCY10, ADGRF3, ADGRG4, ADTRP, AFAP1L2, AFF3, AFG3L2, AGPAT5, AHNAK, AKAP11, AKT2, ALCAM, ALDH16A1, ALKBH1, ALOX15B, AMDHD1, ANAPC4, ANK3, ANKFN1, ANKRD11, ANKRD12, ANKRD31, ANKRD63, ANO2, ANPEP, AP3B2, APBA3, APOB, AR, ARFGEF1, ARHGAP35, ARHGEF7, ARID1B, ARID3C, ARK2C, ARL16, ARMCX5, ASAP3, ASCC2, ASCC3, ASCL1, ASIC4, ASPM, ASXL1, ATN1, ATP1A4, ATP2C2, ATP6V0A2, ATR, ATXN3, ATXN3L, AVP, AXL, B3GNT8, B4GALNT3, B4GALT2, BCAR1, BCAT1, BCL11A, BEGAIN, BEND3, BEND4, BEST1, BHLHA9, BICDL1, BIRC6, BMP5, BPTF, BRD10, BSPRY, BTBD10, BUB1B, BUD13, BZW1, BZW2, C11orf96, C16orf96, C1GALT1, C1R, C1orf105, C20orf204, C2CD3, C2orf72, C4orf17, C6orf132, C8orf88, CACHD1, CACNA1I, CACNB2, CALD1, CAMSAP3, CASKIN1, CASKIN2, CASP7, CASP8AP2, CATSPERT, CBFA2T2, CBL, CCAR1, CCDC102B, CCDC185, CCDC9, CCNL1, CCR2, CCT4, CD200R1L, CDC42BPA, CDC42BPB, CDC5L, CDCA8, CDH15, CDH7, CDHR4, CDK13, CDK16, CDK5RAP2, CDKN1C, CDKN2A, CDKN2B, CELSR1, CELSR3, CEMIP2, CENPA, CENPF, CEP55, CERK, CERS3, CES2, CFAP263, CFAP300, CGREF1, CHD4, CHD6, CHMP2B, CHMP7, CHRD, CHST13, CHTF8, CIMIP2B, CKM, CLEC17A, CLMN, CLNK, CLTB, CNOT6L, CNOT8, CNPPD1, CNTD1, CNTNAP1, CNTNAP5, COA1, COBL, COL28A1, COL6A3, COL6A6, COMT, COPB2, COQ10B, COX15, CPLANE1, CPT2, CPXM2, CREBBP, CREG2, CRIP2, CRMP1, CROCC2, CRTC3, CRYBG3, CSKMT, CSMD3, CSNK1G2, CT45A3, CTBP2, CTTNBP2, CUL9, CYB5A, CYGB, CYP1B1, CYP4B1, CYP4F2, CYSLTR2, DBN1, DBR1, DCAF8L2, DCDC2, DCTN1, DDB2, DDOST, DDX19B, DEPDC5, DGKH, DIP2A, DISC1, DLAT, DLG2, DLL3, DLX6, DMRT2, DMXL1, DNAAF5, DNAH1, DNAH12, DNAH8, DNAJC10, DNASE1L3, DNHD1, DOCK4, DOCK6, DOCK7, DPF2, DPF3, DPP6, DPP8, DPPA2, DRC11, DRP2, DSG3, DUSP19, DUSP2, E2F3, ECE1, ECHDC3, EDC3, EEA1, EFCAB10, EFCAB8, EFNA3, EGR4, EHBP1L1, EIF3B, ELOB, EML5, ENPP1, EPHA4, EPOR, ERAL1, ERBB3, ERC1, ERF, ERICH6, ESPNL, ESS2, EVI5L, EXD2, EXOC2, EXOC3L4, F13B, FADS6, FAIM2, FAM111A, FAM186A, FAM20A, FAM47A, FAM9C, FARP1, FAT1, FAT4, FBF1, FBN1, FBP1, FBXO2, FBXW5, FCGBP, FCRL1, FHAD1, FIBCD1, FIGN, FKBP15, FLG, FLNC, FMN2, FNBP1L, FOXB2, FOXD3, FOXD4, FOXE3, FOXL1, FOXN1, FOXP2, FOXQ1, FRMD4B, FRMPD4, FSIP2, FUT7, FZD10, GAA, GAB1, GABBR2, GAS1, GDF1, GFI1B, GLE1, GNG12, GOLGB1, GOLM2, GOT1L1, GPHN, GPR148, GPRC5A, GPRC5B, GPRC6A, GRHL1, GRIN2A, GRIN2D, GRIP2, GSDMC, H1-10, H3C1, HAGHL, HDAC3, HDAC9, HECTD4, HES4, HEXIM1, HIPK1, HJURP, HMCN1, HMCN2, HOXA6, HOXC6, HRCT1, HS3ST3B1, HSD17B12, HSD17B4, HSF2BP, HSPA13, HSPA4, HTT, IBTK, IDUA, IFNA21, IFT54, IGFN1, IGSF10, IL17RC, IL20RA, IL36B, INSM2, INTS1, INTS10, INTU, IPO7, IQGAP2, ITGA1, ITGA11, ITGA3, ITGA5, ITGAL, ITGB4, ITGB6, ITPRID2, JAKMIP3, JCAD, JMJD4, KAT6B, KATNAL2, KCNC3, KCNE2, KCNH5, KCNH6, KCNJ15, KCNK18, KCTD3, KDM6B, KDM7A, KIAA1586, KIF13A, KIF7, KLF17, KLF2, KLHL34, KMT2A, KMT2B, KNTC1, KRT13, KRT19, KRT25, KRTAP5-10, L1CAM, L3HYPDH, LAD1, LAMA2, LAMA5, LAMC1, LCMT1, LDHD, LDLR, LGALS3BP, LIAT1, LIN28A, LIN7B, LINGO1, LIPK, LMBR1L, LMNB1, LMO7, LPA, LRBA, LRRC28, LRRC37A3, LRRC75A, LRRC8E, LRRC9, LRRFIP1, LSM11, LTBP3, LYZL4, MAD1L1, MADCAM1, MAFG, MAGEB6, MAGEC1, MAGI3, MAMSTR, MANEA, MANSC1, MAP1LC3A, MAP3K15, MAP4K4, MARVELD3, MAST2, MAT1A, MAZ, MBLAC1, MBNL1, MCC, MED17, MEF2A, MEGF6, MEGF9, MEIOC, MESP1, METRN, MFRP, MICAL2, MIDEAS, MIDN, MIER2, MINAR1, MMP8, MPHOSPH10, MRPL15, MRPL33, MRPS22, MRPS34, MSRB1, MSX1, MTCL1, MTDH, MTMR12, MTOR, MTPAP, MTRF1, MTRF1L, MTUS1, MUC12, MUC17, MVP, MXRA7, MYB, MYLK, MYO1C, MYOZ3, N4BP2L1, NAA30, NAB2, NADK2, NALF1, NAP1L3, NAV2, NCOA2, NDUFAF2, NDUFAF5, NDUFB4, NDUFB9, NDUFS2, NES, NIPA1, NLRC3, NLRC4, NLRP14, NME7, NMI, NNT, NOA1, NOCT, NOP9, NR2F6, NRTN, NSMCE2, NSUN6, NT5C2, NT5C3B, NT5DC2, NT5M, NTRK1, NUP210L, NUPR2, OBSCN, OBSL1, ODAD2, ODAD3, ONECUT1, OR10J1, OR2L3, OR2T29, OR52K2, OR5M8, OSBP2, OSGIN2, OTOG, OXR1, PABIR1, PABPC3, PABPC4, PADI6, PALD1, PALS1, PAPLN, PAQR5, PARVB, PATL2, PBXIP1, PCBD2, PCDH12, PCDH15, PCDHAC1, PCDHGC5, PCIF1, PCLO, PCNX1, PCNX2, PDE1C, PDE4A, PDE4DIP, PDE9A, PDHB, PDLIM2, PDX1, PDZD2, PDZD4, PEAK1, PELI3, PEX11A, PGAP4, PGBD5, PHLPP1, PHLPP2, PHOX2A, PICK1, PIEZO2, PIGQ, PIK3C2B, PKD1L3, PKMYT1, PKP3, PLAAT4, PLEKHG4B, PLEKHH2, PLIN4, PLPPR3, PLPPR4, PMEPA1, PMFBP1, PNLIPRP1, PNOC, POLQ, POLR2A, POLRMT, POM121, POU2F3, POU3F3, PPAN-P2RY11, PPIP5K2, PPM1E, PPP1R12A, PPP1R9A, PPP2R3A, PRAMEF15, PRDM11, PRDM13, PRDM15, PRDM8, PRDM9, PRICKLE4, PRKD1, PRKDC, PRKG1, PRKG2, PRKN, PRMT9, PRORP, PROSER3, PRP4K, PRPF3, PRPF40A, PRR18, PRRC2B, PRRT3, PRRT4, PRSS12, PSD, PSMF1, PTCHD1, PTGER1, PTPN11, PTPRU, PWWP2B, PYGO2, PYROXD2, QPRT, QTRT1, RAD51B, RALGDS, RASA2, RASAL2, RASIP1, RB1CC1, RBBP6, RBM25, RBM46, RBMX2, RBP3, RC3H2, RCC1, RCC2, RCOR3, RECQL5, RESF1, RET, RETREG1, RFC4, RFX3, RFXAP, RHBDL2, RMDN1, RNF103, RNF123, RPIA, RRP1B, RS1, RTF1, RTL3, RUFY3, RUNX3, SACS, SAFB2, SAMD1, SAMD4B, SAP30, SAR1B, SARM1, SARS2, SASH1, SAYSD1, SCRT1, SEC16B, SEMA4A, SERPINB8, SESN3, SETD1B, SGCZ, SH3BP4, SHISA2, SHLD1, SIN3B, SKA3, SLAMF9, SLC14A2, SLC20A1, SLC22A1, SLC22A17, SLC22A23, SLC24A4, SLC27A2, SLC27A4, SLC28A2, SLC33A2, SLC35E1, SLC35E2B, SLC60A1, SLC6A5, SLC7A4, SLCO4A1, SLF1, SMARCAL1, SMARCD2, SNX14, SORCS2, SORCS3, SORL1, SOX10, SOX21, SP8, SP9, SPEF2, SPIRE2, SPOCK1, SPRR2F, SPTB, SPTBN5, SRPX, STAG3, STAT3, STK32A, STK32C, STON2, STOX2, STUM, SULF2, SULT2B1, SUSD4, SUSD5, SVEP1, SYNE1, SYNE2, SYNJ1, SYNJ2BP-COX16, SYNPO, SYNPO2, SYT16, SYT7, TACC1, TACR1, TAF4, TANC2, TAOK2, TARBP1, TAS2R60, TASOR, TBC1D12, TBC1D28, TBP, TBX15, TCEA2, TCERG1L, TCF25, TCF7, TCTN2, TDRD9, TEAD2, TECPR2, TENM2, TEP1, TET2, TFAP2D, TFRC, THBS4, THOP1, TIMD4, TLE3, TLL2, TLR4, TM9SF3, TMA16, TMBIM4, TMED1, TMEM131L, TMEM150A, TMEM174, TMEM181, TMEM200C, TMEM209, TMEM229A, TMEM244, TMEM45A, TMEM59L, TMEM63A, TNN, TNNT3, TNPO1, TNRC6C, TNS3, TOGARAM1, TOPAZ1, TRABD, TRAPPC2L, TRAPPC5, TRIM22, TRIM71, TRIML2, TRIP11, TRIR, TRMT6, TSPOAP1, TSPYL6, TTC17, TTC27, TTC28, TTC7B, TTC9, TTF1, TTN, TUBA3C, TUBGCP4, TUFT1, TVP23A, TXNDC5, TXNRD1, UBASH3A, UBE3D, UGT3A2, UMAD1, UNC13A, UNC45B, UNCX, UNK, USP10, USP13, USP32, USP35, USP6, UTF1, UTP20, UTP6, VCL, VILL, VPS13B, VPS13C, VPS13D, VPS37D, VRK2, VSX2, WDFY4, WDR5B, WDR87, WDR89, WFIKKN1, WNK1, WTIP, WWP1, XKR6, XXYLT1, YLPM1, ZAN, ZBTB48, ZBTB6, ZC3H18, ZDHHC4, ZFC3H1, ZFP1, ZFP28, ZFP36L1, ZFP62, ZFYVE16, ZFYVE19, ZIC2, ZNF107, ZNF134, ZNF267, ZNF28, ZNF281, ZNF302, ZNF429, ZNF443, ZNF528, ZNF530, ZNF536, ZNF552, ZNF560, ZNF568, ZNF57, ZNF611, ZNF638, ZNF714, ZNF728, ZNF808, ZNF853, ZNF862, ZNF93, ZNRF2, ZNRF3, ZSWIM2, ZSWIM3, ZSWIM5, ZYG11A
Column: 12920_2023_1442_MOESM5_ESM.xlsx-Sheet1-Unnamed_4
Caption: variants recorded in gnomAD and in dbSNP, identifying 1010 novel variants (see Additional file **5**)  Additional file 5. Whole-exome sequencing identified genetic variants with no record in the gnomAD database for East Asian and dbSNP

Genes (104): ABHD12, ABRAXAS1, ANKDD1A, ANKRD35, ARHGEF4, ARMCX2, BOP1, CC2D2B, CCDC177, CD164L2, CD55, CEACAM16, CEACAM20, CEP250, CFAP44, CHD2, CHPT1, CLCN5, CNDP2, CRYBG3, CTAG2, CYP1A2, CYP26C1, CYP2C19, DAZAP2, DNHD1, FANCA, FBXL6, FBXW8, FCGBP, FDPS, FEZ2, FMO2, FRG2C, G6PD, GDF5, GOLGA6L2, GPIHBP1, GPR33, GPRIN2, GRIPAP1, GRM3, GYPB, HAT1, HMCN2, HMGXB3, HSD17B12, HTR2C, HUWE1, INSR, KCNC3, KCND1, KCNJ16, KLHL33, KRTAP9-1, LBP, LCE4A, LDLRAD4, METTL22, MRC1, MRPS21, MUC12, MUC3A, MUC5AC, OR52E5, PABPC3, PCDHB3, PCDHB8, PKD1L2, PLIN4, PLXNA3, POM121C, PSG7, PTGES3, QRICH2, QSOX2, RAB11FIP4, RCC1L, RP1L1, SALL2, SH2B2, SLC39A4, SLITRK4, SPANXN3, SPTAN1, SRGAP2, STKLD1, SYCE1, TRAPPC9, TXNDC2, TYW1B, UBL4A, VAT1, VPS11, VPS28, ZCCHC18, ZNF117, ZNF180, ZNF26, ZNF285, ZNF316, ZNF714, ZNF717, ZNF84
Column: 12920_2023_1442_MOESM4_ESM.xlsx-Sheet1-Unnamed_4
Caption: Of the 8667 variants, 17**4**  Additional file 4. Whole-exome sequencing identified genetic variants with minor allele frequency < 1% in the gnomAD database for East Asian and shared by all cases

Paper: PMC9878782
